Source: Rummagene, which extracts columns of genes from supplementary tables. Genes are given as human symbols even where the study used another organism, and not in the table's order.

Genes (36): NBPF10 SRRD C2orf81 GIGYF2 MESP2 NBPF11 CREG2 MUC4 FOXE1 ABCA1 HLA-A TTN NEFH MUC12 COL18A1 NBPF14 HYDIN ZNF717 ATXN1 TBP PIK3CA PUS7 HLA-DRB1 ARID1A GPRIN2 ARID1B WRNIP1 DSPP PRR23A TBC1D3 NBPF20 ATN1 FKRP USP17L5 MUC2 KRTAP4-5
Column: bjc2017228x1.docx-0-Gene_Symbol
Caption: Click here for additional data file

Paper: PMC5572180
